Paper: PMC12422161
Source: Rummagene, which extracts columns of genes from supplementary tables. Genes are given as human symbols even where the study used another organism, and not in the table's order.

Column: sciadv.adw1702_sm.pdf-2-Name
Genes (9): IL7R PTPRC CCR7 CD27 CD38 CD8A CD69 CD4 TIGIT
